Paper: PMC9211018
Source: Rummagene, which extracts columns of genes from supplementary tables. Genes are given as human symbols even where the study used another organism, and not in the table's order.

Column: v1.xml-Table_1-Target_protein
Genes (6): NTRK3 BRD4 AR PARP1 EGFR MDM2
